Paper: PMC7598455
Source: Rummagene, which extracts columns of genes from supplementary tables. Genes are given as human symbols even where the study used another organism, and not in the table's order.

Column: pone.0241115.s001.xlsx-No_of_sensillu_of_A_asiaticus-Supplementary_table_8_Number_of_sensillum_on_the_antennae_of_different_joint_of_females_of_Allotraeus_asiaticus_Schwarzer; pone.0241115.s001.xlsx-No_of_sensillu_of_C_villosulu-Supplementary_table_10_Number_of_sensillum_on_the_antennae_of_different_joint_of_females_of_Callidium_villosulum_Fairmaire
Caption: Supplement tables.(XLSX)  Click here for additional data file
Genes (7): F5 F7 F3 F8 F2 ATP5PF F9
